Paper: PMC13748216
Gene lists read by software from the paper's tables and supplementary files (Rummagene). Names were converted to human gene symbols, whatever the organism studied; row order is not kept.

Column: v1.xml-TABLE_8-Name
Genes (10): HSP90AA1 PTPN11 IL6 MAPK3 AKT1 MAPK1 EGFR PIK3CA SRC PIK3R1
